Source: Rummagene, which extracts columns of genes from supplementary tables. Genes are given as human symbols even where the study used another organism, and not in the table's order.

Genes (5): CD44, PROM1, THY1, CD24, ITGA6
Column: fonc-12-968306.nxml--Phenotypes
Caption: new perspective on the preparation of clinically feasible therapeutic strategies for targeting BCSCs ( **Table 3**)  Targeting BCSCs with different agents in clinical trialsALDH1NotchHhPI3KWnt/β-cateninCXCR-1TGFBR1SSTR2PRMT5

Genes (5): SSTR2, TGFBR1, PRMT5, ALDH1A1, CXCR1
Column: fonc-12-968306.nxml--Target

Paper: PMC9420991
